Paper: PMC7735754 (part 5 of 5)
Gene lists read by software from the paper's tables and supplementary files (Rummagene). Names were converted to human gene symbols, whatever the organism studied; row order is not kept.

Column: elife-55500-supp1.xlsx-DE_shHNRNPK-hgnc_symbol
Genes (1466): A1CF, AASS, ABAT, ABCA3, ABCB1, ABCB6, ABTB3, ACKR3, ACOX3, ADAM19, ADAM21, ADAM28, ADAMTS1, ADAMTS16, ADAMTS8, ADAMTS9, ADAMTSL3, ADAT3, ADCY7, ADGRA2, ADGRE2, ADGRG1, ADGRL2, ADM, ADM2, ADPRH, ADRA2A, ADSS1, AFAP1L2, AFG1L, AGPAT4, AGTR1, AIFM3, AK5, AK7, AK8, AKAP19, AKAP8L, AKT3, ALDH1L1, ALDH3A1, ALDH3B1, ALDH8A1, ALOXE3, ALS2CL, AMH, AMOT, ANG, ANGPTL6, ANK1, ANK2, ANKFN1, ANKLE1, ANKRD2, ANKRD30A, ANKRD31, ANKS4B, ANO1, ANO7, ANXA8L1, ANXA9, AOC2, AOC3, AOX1, AP1S2, AP3B2, APC2, APOC1, APOD, APOE, AQP7, ARAP2, ARC, ARFGEF3, ARG2, ARHGAP23, ARHGAP31, ARHGAP4, ARHGAP8, ARHGDIB, ARHGDIG, ARHGEF17, ARL4C, ARL6IP6, ARMC12, ARNT2, ARRDC4, ARSJ, ASAP2, ASGR1, ASH2L, ATF3, ATG9B, ATP10D, ATP12A, ATP1A3, ATP1B2, ATP2C2, ATP5F1D, ATP6V0A1, ATP6V0A4, ATP6V1G2, ATP8A1, AURKC, AUTS2, AVIL, AXIN2, AZGP1, B3GALT5, B3GAT2, BAAT, BAG1, BARX1, BATF3, BBOF1, BCL2A1, BCL2L11, BCO2, BDKRB2, BEAN1, BEST1, BET1L, BEX2, BICDL1, BICRAL, BIN2, BMAL2, BMERB1, BMP6, BMP8B, BMPER, BOC, BORCS8, BPIFB1, BRD3OS, BRICD5, BST2, BTBD16, BTBD2, BTG4, C11orf86, C14orf132, C17orf107, C2, C20orf203, C2orf66, C3orf80, C4BPA, C5AR1, C5AR2, C8G, C9orf153, CA13, CABIN1, CACNA1B, CACNA1G, CACNA1H, CACNB2, CACNG4, CACNG6, CADM2, CALCB, CALCRL, CALHM2, CALHM5, CAMK1D, CAMKK1, CARD11, CARF, CARMIL3, CARNMT1, CASS4, CAV2, CAVIN3, CAVIN4, CBFA2T3, CBLN2, CCBE1, CCDC144A, CCDC146, CCDC154, CCDC159, CCDC17, CCDC38, CCDC68, CCDC80, CCDC88B, CCDC92, CCER2, CCL2, CCL20, CCN2, CCN5, CCP110, CCR7, CD14, CD33, CD40, CD55, CD6, CD72, CD8A, CDA, CDC42EP3, CDC42EP5, CDCP1, CDH10, CDH19, CDH2, CDH26, CDH4, CDH6, CDK19, CDK6, CDKN1A, CEACAM1, CEACAM19, CEACAM20, CEL, CELSR1, CELSR2, CEMIP, CENPT, CEP19, CERKL, CES3, CFAP44, CFAP45, CFAP54, CFAP65, CFAP69, CFAP91, CFHR1, CFHR3, CFI, CGN, CHAC1, CHAF1A, CHD5, CHGA, CHL1, CHRNE, CHST9, CIDEB, CIDEC, CILP2, CIMIP2B, CITED1, CITED2, CKLF, CKMT1A, CKMT1B, CLCN5, CLDN7, CLN6, CLPSL2, CLRN3, CLTCL1, CLU, CLVS1, CLYBL, CMTM1, CMYA5, CNIH3, CNKSR1, CNKSR2, CNR1, CNTN1, CNTNAP2, COL11A1, COL15A1, COL18A1, COL20A1, COL21A1, COL22A1, COL4A1, COL5A1, COL5A3, COL7A1, COLEC11, COLQ, CORO2B, COXFA4L3, CPA4, CPE, CPNE2, CPO, CPSF4L, CRABP1, CRACD, CRB1, CREG2, CRIP2, CRISP3, CRLF1, CRMP1, CRYAB, CSDC2, CSMD1, CSTA, CTCFL, CTDSPL, CTH, CTNNBIP1, CTXN1, CUBN, CXXC5, CYP1A1, CYP24A1, CYP27C1, CYP2D7, CYP2E1, CYP2U1, CYP39A1, CYP4F12, CYP4F2, CYP4F3, DACT1, DACT3, DBNDD2, DCAF10, DCAKD, DCBLD1, DCC, DCTN1, DDIT3, DENND2A, DENND5A, DEPP1, DES, DGAT2, DGKH, DGKQ, DHCR24, DIP2C, DKK1, DLL1, DLX2, DMKN, DMRTA2, DNAH10, DNAH5, DNAH6, DNAJB13, DNASE1L2, DOC2B, DOCK10, DOCK11, DOCK2, DOCK3, DOCK8, DOCK9, DOK5, DOP1B, DPYSL3, DPYSL5, DQX1, DRC3, DRD1, DSCAML1, DUSP8, DYNC2H1, ECE1, ECEL1, ECM1, EDAR, EDARADD, EDEM1, EDN2, EFCAB6, EFEMP2, EFNB2, EFNB3, EFR3B, EGF, EGFR, EHF, EID3, EIF1AY, EIF4A1, ELAVL3, ELFN2, ELOVL3, ELOVL4, EMB, EMC7, EMID1, EMILIN1, EML1, EML5, EML6, ENGASE, ENHO, ENO2, ENO4, ENOX1, ENPEP, ENPP4, ENTPD1, ENTPD8, EPCAM, EPHA4, EPHA7, EPHB2, EPS8L3, ERFE, ERICH4, ERMAP, ESAM, ESPN, ESRRB, ESYT3, ETNPPL, ETS2, EVA1A, EVA1C, EVC, EXD1, EXOC3L4, F11R, F2, F2RL2, F7, FA2H, FAAH, FABP6, FAM131B, FAM167A, FAM194C, FAM209A, FAM209B, FAM86B1, FAM90A1, FANK1, FAT3, FBLN7, FBN2, FBXL7, FBXO2, FBXO32, FBXO4, FBXO43, FBXW10, FCGBP, FCMR, FDX1, FES, FEZ1, FFAR4, FGA, FGB, FGD3, FGFR2, FGG, FHIT, FHOD3, FLRT2, FMN2, FMNL2, FMO4, FN1, FOLR1, FOS, FOXD4, FOXH1, FOXL1, FOXO6, FOXP2, FOXS1, FPGT-TNNI3K, FRAS1, FRMD5, FRMD6, FRMPD1, FRMPD4, FRRS1, FSCN2, FST, FSTL4, FUOM, FUT1, FXYD6, FYB1, FZD4, GABARAPL1, GABRA3, GABRD, GALNS, GALNT13, GALNT16, GALNT18, GALNT9, GALNTL6, GBGT1, GBP2, GBP3, GCAT, GCKR, GDA, GFRA1, GIPR, GJA1, GJC3, GLI2, GLI4, GLIPR2, GLMP, GLP2R, GLTPD2, GLUD1, GLUD2, GLYCTK, GNAZ, GNG4, GNRH2, GOLGA8H, GP6, GPD1, GPM6A, GPNMB, GPR132, GPR156, GPR161, GPR176, GPR27, GPR35, GPT, GPX3, GRAMD1C, GRB10, GREB1, GREM1, GRIK2, GRIK4, GRIK5, GRIN3B, GRK5, GRTP1, GSC, GSDMC, GSTA1, GSTA2, GSTO2, GUCA1B, GUCY1B1, GUCY2D, H1-2, H2BC12, H3C6, H4C8, H6PD, HAO1, HAS2, HAVCR1, HBE1, HBEGF, HDAC9, HES7, HGD, HHIP, HHIPL2, HHLA2, HIP1, HLA-B, HLA-DMA, HLA-DPA1, HLA-F, HLX, HMG20B, HMGA2, HMGCL, HMGCS1, HMOX1, HNMT, HNRNPK, HOXA11, HOXA2, HOXD1, HPCAL4, HPD, HPGD, HPSE, HPX, HR, HRCT1, HS3ST1, HS6ST2, HSD17B11, HSD17B14, HSD17B3, HSPA12A, HSPA6, HSPG2, HTRA3, HUNK, HYAL1, HYI, ICA1L, IDNK, IFI27, IFI35, IFI6, IFIT1, IFITM1, IFT88, IGDCC4, IGFBP1, IGFBP3, IGFBP5, IGFBP7, IGFL1, IGIP, IGSF11, IGSF9, IL11, IL12A, IL17RD, IL1B, IL1R2, IL21R, IL23R, IL32, IL4I1, IMPACT, INHA, INHBE, INPP4B, INPP5A, INSL4, IPO8, IQCH, IQCJ-SCHIP1, IRF7, IRS1, ISG15, ISG20, ITGA1, ITGA11, ITGA2, ITGA7, ITGB1BP2, ITGB2, ITGB4, ITGB6, ITGB8, ITM2A, ITPR3, IVNS1ABP, JPH3, JUNB, KANK3, KANK4, KCNB1, KCNC3, KCND1, KCNE3, KCNH1, KCNIP2, KCNJ6, KCNK5, KCNK9, KCNMA1, KCNN4, KCNQ1, KCNQ4, KCNQ5, KCNS3, KHDRBS3, KIAA0825, KIAA1549L, KIAA1958, KIF1A, KIF5C, KIRREL1, KIRREL2, KIRREL3, KISS1, KLB, KLC3, KLF12, KLF2, KLF7, KLHDC1, KLHDC8A, KLHDC9, KLHL13, KLHL30, KLHL4, KLK10, KLK14, KLK2, KLLN, KLRC2, KMO, KMT2B, KREMEN1, KRT80, KRTAP4-1, KSR2, L1CAM, LAMB3, LAMC2, LARGE1, LAT2, LAYN, LBH, LCN2, LCP1, LDLRAD1, LDLRAD4, LFNG, LGALS3BP, LGALS4, LGALS9, LGR6, LHX4, LHX6, LHX8, LIAT1, LIMA1, LIMS2, LMO1, LOXL2, LOXL3, LOXL4, LPAR5, LPIN2, LRAT, LRATD2, LRGUK, LRP4, LRRC66, LRRC73, LRRC8C, LRRIQ1, LSAMP, LTB4R, LY9, LYPD1, LYPD6, MADCAM1, MAF, MAGEA6, MAGEB6, MAGEH1, MAGIX, MAJIN, MAL2, MAML1, MAMSTR, MAOB, MAP1LC3C, MAP6D1, MASP2, MAT1A, MATN2, MATN4, MB21D2, MBLAC1, MCAM, MCF2, MDGA1, MDH1B, MECOM, MEGF6, MESP2, MEST, MEX3D, MFNG, MFSD2A, MGAM, MGST2, MIA2, MICAL2, MICU3, MITF, MMP11, MMP14, MMP2, MMP24OS, MMP9, MMRN2, MOGAT3, MORC4, MPP7, MPZ, MPZL2, MPZL3, MRAP2, MROH1, MROH2A, MRPL38, MT-ND3, MT1X, MT2A, MTSS1, MTTP, MTURN, MUC12, MUC13, MUC2, MUC5AC, MUC5B, MYB, MYBL1, MYBPC3, MYH3, MYH7B, MYLK2, MYO1A, MYO5C, MYO7B, MYOCD, MYOM3, MYOZ3, N4BP2L1, NALCN, NALF2, NAPSA, NAV1, NAV2, NAV3, NAXE, NCBP3, NCF2, NCKAP1L, NCKAP5, NCOA4, NDE1, NDUFAF1, NECAB2, NECTIN4, NEFL, NEK11, NES, NEU1, NEU4, NEURL1B, NFASC, NFATC2, NFATC4, NFE2, NFKBIZ, NGEF, NGFR, NHERF2, NHERF4, NHS, NIBAN1, NID1, NID2, NIPAL4, NKAIN4, NKX1-2, NKX3-2, NLGN3, NLGN4Y, NLRP4, NOS1, NOS2, NPAS2, NPHS1, NPIPB9, NPR2, NPR3, NPTX1, NPY2R, NPY4R, NR2E3, NR4A3, NRCAM, NRG4, NRN1, NRP2, NRXN3, NT5E, NT5M, NTF4, NTN1, NTRK1, NTRK3, NUAK1, NUDT2, NUDT9, NUTM2D, NXNL2, OCA2, ODAD4, ODAPH, ONECUT1, OPHN1, OPN3, ORM1, OSCP1, OTULINL, OVGP1, OVOL2, OXCT1, P2RX6, P2RY11, P4HA3, P4HTM, PACS1, PACSIN1, PADI1, PADI2, PAG1, PAPLN, PAQR4, PAQR5, PAQR6, PARD6A, PATL1, PATL2, PAX2, PCDH10, PCDH17, PCDHA1, PCDHA5, PCDHB13, PCDHB14, PCDHB16, PCDHB5, PCDHB8, PCDHGA1, PCDHGA2, PCDHGA4, PCED1B, PCOLCE2, PCYOX1L, PDE1A, PDE1B, PDE1C, PDE4C, PDE5A, PDE8B, PDGFB, PDX1, PDZK1IP1, PEAR1, PF4, PFKFB3, PGBDF, PGF, PGM2L1, PGM5, PHOSPHO1, PI15, PI3, PIANP, PIP, PIPOX, PKD2, PKDCC, PKN2, PLA1A, PLA2G4C, PLA2G6, PLAAT5, PLAC1, PLBD1, PLCXD3, PLD5, PLEKHA4, PLEKHA7, PLPPR1, PLSCR4, PLXDC1, PLXNA3, PLXNA4, PLXND1, PMEPA1, PNCK, PNPLA2, PODXL, POM121L2, POU2AF1, PPIF, PPIL6, PPP1R14D, PPP1R16B, PPP1R1C, PPT2, PRDM1, PRDM16, PRDM6, PREX1, PRICKLE1, PRKCD, PRKCG, PROCR, PRODH2, PROM2, PRR15, PRR15L, PRR22, PRR29, PRR5L, PRRT1, PRRT4, PRRX2, PRSS12, PRSS27, PRSS35, PRUNE2, PSG5, PSIP1, PSORS1C1, PTGER4, PTHLH, PTPN13, PTPRD, PXDN, PYCARD, PYGO1, QKI, QPRT, R3HDML, RAB17, RAB27B, RAB3B, RAB42, RAB9B, RABGGTB, RADIL, RADX, RAI14, RAPGEF3, RAPSN, RASA2, RASAL1, RASD2, RASEF, RASGRF2, RASGRP1, RASGRP2, RASL10A, RASSF10, RASSF2, RCC1, RDH12, RDH16, REPS2, RERG, RET, RFTN1, RGL1, RGS16, RGS5, RGS9, RHBDL2, RHBDL3, RHOB, RHOBTB2, RHOV, RIBC2, RIC8A, RILP, RIMS4, RIPOR3, RLN1, RLN2, RNASE4, RNASEK, RNF112, RNF128, RNF182, RNF208, RNF212, ROBO1, ROBO3, ROPN1L, ROR1, RP1L1, RPL21, RPS10, RPS26, RPS4Y1, RPS6KA5, RPS6KL1, RTEL1, RTL10, RTL5, RTL9, RTN4RL1, RUNDC3A, RXFP4, S100A3, S1PR3, SALL1, SAMD11, SAMD15, SAMD5, SAMD9L, SARDH, SBK2, SC5D, SCARF1, SCEL, SCIN, SCN1B, SCN3A, SCN5A, SCNN1B, SDK1, SDR16C5, SDR9C7, SDS, SDSL, SEC16B, SECTM1, SELENOP, SELL, SEMA3C, SEMA3G, SEMA6C, SEMA7A, SERPINB7, SERPINE1, SERPINE2, SERPINF1, SERPING1, SERPINI1, SERTAD1, SERTAD4, SESN2, SESN3, SETBP1, SFRP1, SFRP5, SFXN3, SGCB, SGK2, SGSM1, SH2D2A, SH2D4B, SH3BGR, SH3TC2, SHANK1, SHBG, SHC2, SHISAL1, SIDT1, SIL1, SIM2, SIRPA, SIRT4, SKIL, SLAIN1, SLC10A4, SLC13A5, SLC16A10, SLC16A12, SLC16A3, SLC16A7, SLC16A9, SLC18A2, SLC19A3, SLC1A2, SLC1A5, SLC22A1, SLC22A11, SLC23A3, SLC25A21, SLC25A27, SLC25A36, SLC25A41, SLC26A4, SLC26A7, SLC27A3, SLC28A2, SLC2A14, SLC2A4, SLC33A2, SLC35D1, SLC35F3, SLC37A2, SLC39A5, SLC4A5, SLC50A1, SLC51B, SLC52A1, SLC52A3, SLC5A10, SLC5A2, SLC5A9, SLC6A13, SLC6A6, SLC7A7, SLC8A1, SLC8A2, SLC9A9, SLCO4C1, SLFN5, SLIT3, SLITRK6, SLN, SLPI, SMAD7, SMAD9, SMCHD1, SMIM19, SMIM5, SMKR1, SMLR1, SMPD1, SNAP25, SNED1, SNX15, SOBP, SORCS2, SOX30, SOX7, SP140L, SPA17, SPAG4, SPARC, SPATA33, SPDEF, SPHK1, SPIB, SPINT1, SPMIP6, SPOCD1, SPOCK1, SPOCK3, SPON2, SPRY1, SPTB, SPTBN4, SPTBN5, SPTLC3, SRD5A1, SRGAP2C, SRGN, SRR, SRRM5, SSC5D, SSUH2, ST14, ST3GAL6, ST6GAL2, ST6GALNAC2, STAC, STAC2, STAC3, STEAP1B, STING1, STK26, STK32A, STK38L, STRC, STX11, STX2, STYK1, SUCNR1, SULF2, SULT1A1, SULT1C2, SYNC, SYNDIG1, SYNE3, SYNJ2, SYNPO2, SYT13, SYT15, SYT5, SYTL5, TAC3, TAMALIN, TAS2R5, TBC1D19, TBC1D26, TBC1D3, TBX19, TBX3, TCEAL3, TCF4, TCF7, TCIM, TCN1, TCN2, TECTA, TEKT3, TEKTIP1, TENM3, TENT5B, TESC, TEX22, TFB1M, TFEC, TFF1, TGFB2, THBD, THBS4, THSD4, THY1, TIMP2, TIMP3, TJP3, TLR3, TLR5, TLX2, TM4SF20, TM4SF5, TM6SF2, TMC5, TMEFF2, TMEM132A, TMEM139, TMEM145, TMEM158, TMEM175, TMEM178A, TMEM205, TMEM222, TMEM225B, TMEM229B, TMEM234, TMEM266, TMEM37, TMEM45A, TMEM45B, TMEM61, TMEM63C, TMEM82, TMOD1, TMT1A, TMT1B, TNFAIP6, TNFAIP8, TNFRSF1B, TNFRSF9, TNFSF15, TNFSF9, TNNC1, TNS4, TOGARAM1, TOX3, TP63, TPBG, TPM1, TPPP, TPPP3, TRAM1, TRAM1L1, TRANK1, TRAPPC5, TREX2, TRIB3, TRIM10, TRIM15, TRIM29, TRIM31, TRIM40, TRIML2, TRIO, TRIP13, TRPA1, TRPC1, TRPC6, TRPM2, TRPM6, TRPS1, TRPV3, TSACC, TSHZ3, TSPAN2, TSPAN5, TSPAN8, TSPYL2, TST, TTLL5, TTR, TUBAL3, TUBB3, TWIST1, TXNDC16, TXNIP, TYMP, TYRO3, UBC, UBXN10, UCP3, UGT1A6, UGT1A7, UGT2B11, UGT2B15, ULBP1, ULBP2, UNC5A, UNC5C, UPB1, UPK1A, UPK3B, UQCRFS1, USP1, USP2, USP51, VAMP1, VAMP8, VARS1, VASH2, VAV2, VAX1, VCAN, VEGFC, VGLL3, VIL1, VMO1, VSIR, VSTM2L, VTN, VWCE, WDR18, WDR97, WIPF1, WNK3, WNK4, WNT10B, WNT3A, WNT5A, WNT5B, WNT6, WNT9A, WT1, WWC3, XBP1, XPC, XYLT1, YBX2, YRDC, ZAP70, ZBED2, ZBED6, ZBED8, ZBTB12, ZDHHC11B, ZEB2, ZFP36, ZFP36L1, ZGPAT, ZMAT4, ZMYND15, ZNF117, ZNF155, ZNF233, ZNF276, ZNF358, ZNF365, ZNF385C, ZNF391, ZNF469, ZNF544, ZNF582, ZNF583, ZNF585A, ZNF616, ZNF692, ZNF700, ZNF714, ZNF718, ZNF724, ZNF853, ZNF860, ZNRD2
